Paper: PMC9563614
Source: Rummagene, which extracts columns of genes from supplementary tables. Genes are given as human symbols even where the study used another organism, and not in the table's order.

Column: main.nxml--Over_Expressed_Genes_in_MDD
Caption: The HCs were matched to the MDD cohort based on age and sex. See **Table 1**  Univariate logistic regression results of genes with adjusted P-values at 0.187 FDR (45 genes). Genes are sorted by raw P-value and separated by over (left) and under expression (right) in MDD versus healthy control. Hierarchical clustering of these genes in Fig. 1geneNPFFFAM138APOGZKANTRZMYM6NBZNF658RCSD1SS18L2FAM193ACCAR2RARS2PANX1TSC2ISXSETDB2DPEP3NDUFB1SUPT7LSTX16-NPEPL1CSPG4CDK5RAP2ABCE1TRPC5SRSF5NGRNELP3C1orf35EIF2DMCM3AP-AS1
Genes (16): ZDHHC20 ZFP36L2 HNRNPUL2 BCL2L12 TADA3 MDGA1 ARFGAP1 CD83 IRF2BPL CLMB UBD ATXN7L2 TSR3 ICOS DYNLRB1 CBL

Column: main.nxml--Unnamed_3
Genes (26): NPFF C1orf35 RARS2 TSC2 ABCE1 POGZ SS18L2 NDUFB1 NGRN SUPT7L SRSF5 TMEM35B ELP3 CSPG4 DPEP3 KANTR CDK5RAP2 RCSD1 SETDB2 ZNF658 CCAR2 ISX EIF2D PANX1 TRPC5 FAM193A

Column: mmc1.docx-0-gene
Caption: Multimedia component 1
Genes (29): NDUFB1 DYNLRB1 EIF2D SS18L2 MDGA1 ARFGAP1 TSR3 TMEM35B TSC2 DPEP3 ICOS PANX1 NPFF UBD CLMB FAM193A ATXN7L2 POGZ ZDHHC20 TADA3 ISX CBL KANTR BCL2L12 RCSD1 ABCE1 IRF2BPL SRSF5 HNRNPUL2
